Paper: PMC5837613
Source: Rummagene, which extracts columns of genes from supplementary tables. Genes are given as human symbols even where the study used another organism, and not in the table's order.

Column: kfx082_supp.docx-1-Suppl_Table_2_siRNA_target_source_and_final_concentration_primer_cat_and_knockdown_achieved; kfx082_supp.docx-2-Suppl_Table_3_Gene_knockdown_effects_on_beat_rate_beat_amplitude_cellular_ATP_and_cell_index
Caption: four small interfering RNA (siRNA) oligonucleotides (oligos) targeting the specific gene of interest (see **Supplementary Table 2**)  Click here for additional data file
Genes (45): CAMK1D, CAMKK2, CDK7, CHEK2, FER, IKBKE, INSR, LATS2, MAP2K3, MAP3K12, MAP3K2, MAP3K4, MAP4K1, MAP4K2, MAP4K3, NUAK1, NUAK2, PAK1, PAK3, PIM3, PIP4K2B, PKN2, PRKAA2, PRKACA, PRKCD, PRKCE, PRKCQ, PRKD1, PRKD2, PRKD3, PRKG1, PTK2, ROCK1, RPS6KA3, RPS6KB1, SGK3, SRPK3, STK24, STK26, STK33, STK35, STK4, TBK1, ULK2, ZAP70

Column: kfx082.nxml--Kinase
Caption: (>75% at the mRNA level) was achieved for 45 of 46 the genes (Supplementary **Table 2**)  Individual Kinases Discovered as Critical for CM FunctionKinaseCAMKK2CDK7FAKFERIKBKEMAP3K12MAP3K2MAP3K4MAP4K1MAP4K2MST4NUAK1PAK1PAK3PIP4K2BPRKAA2PRKACAPRKCDPRKCEPRKCQPRKD2PRKG1ROCK1RPS6KA3STK4STK24STK35TBK1ULK2ZAP70
Genes (58): AKT2, CAMK1D, CAMKK1, CAMKK2, CDK7, CHEK2, FER, FES, GRK1, GRK7, HIPK1, IKBKE, INSR, JAK3, LATS1, LATS2, MAP2K3, MAP3K12, MAP3K13, MAP3K19, MAP3K2, MAP3K4, MAP4K1, MAP4K2, MAP4K3, MINK1, NUAK1, NUAK2, PAK1, PAK3, PIM3, PIP4K2B, PKN2, PRKAA2, PRKACA, PRKCD, PRKCE, PRKCQ, PRKD1, PRKD2, PRKD3, PRKG1, PRKX, PTK2, ROCK1, RPS6KA3, RPS6KB1, SGK3, SRPK3, STK24, STK26, STK33, STK35, STK4, SYK, TBK1, ULK2, ZAP70

Column: kfx082.nxml--Unnamed_0
Genes (30): CAMKK2, CDK7, FER, IKBKE, MAP3K12, MAP3K2, MAP3K4, MAP4K1, MAP4K2, NUAK1, PAK1, PAK3, PIP4K2B, PRKAA2, PRKACA, PRKCD, PRKCE, PRKCQ, PRKD2, PRKG1, PTK2, ROCK1, RPS6KA3, STK24, STK26, STK35, STK4, TBK1, ULK2, ZAP70
